Gene lists read by software from the paper's tables and supplementary files (Rummagene). Names were converted to human gene symbols, whatever the organism studied; row order is not kept.

Genes (6): BAX, GAPDH, GDF9, HSPA1A, NLRP5, ZAR1
Column: 1477-7827-9-18.nxml--Gene
Caption: treated with DNAse. Reverse transcriptions were performed with total RNA from 3 pools of **1**  Primer sequences and PCR conditionsHSP70BAXZAR1MATERGDF9β-ACTIN (endogenous)GAPDH (endogenous)

Paper: PMC3042919
